Gene lists read by software from the paper's tables and supplementary files (Rummagene). Names were converted to human gene symbols, whatever the organism studied; row order is not kept.

Genes (1261): AAR2, ABCA2, ABCB6, ABCB9, ABCG4, ABCG8, ABHD16B, ABLIM2, ACE, ACHE, ACKR3, ACP7, ACTB, ACTG1, ACTR3, ACVRL1, ADAD2, ADAM11, ADAMTS13, ADAMTS14, ADAMTS15, ADAMTS2, ADAMTS7, ADAMTS8, ADAMTSL2, ADAMTSL5, ADCK2, ADCK5, ADCY5, ADGRA1, ADGRA2, ADGRB1, ADGRB2, ADGRD1, ADRA2B, ADRA2C, AEBP1, AFAP1L2, AGT, AGXT, AHRR, AIFM2, AIFM3, AJM1, AKIRIN2, ALDH1L1, ALG1, ALKBH4, ALOX5AP, ALPI, ALPL, ALPP, ALS2CL, ALX4, AMH, AMIGO3, ANGPTL4, ANK1, ANKRD13B, ANKRD53, ANKRD9, ANKS3, ANO7, ANO8, ANO9, ANTXRL, ANXA8, AOC1, APC2, APCDD1, APCDD1L, APOA4, AQP1, AQP8, AQP9, ARF1, ARFGAP1, ARHGAP22, ARHGEF16, ARK2C, ARPC3, ARRB2, ARRDC5, ARVCF, ASAH1, ASGR1, ASGR2, ASIC3, ASIC4, ASPDH, ASPG, ASPNAT, ASPSCR1, ATAD3A, ATAD3B, ATP13A2, ATP1A3, ATP2A1, ATP4A, ATP6V0C, ATP6V0E1, ATP6V1B2, ATP8B3, AURKB, B2M, B3GAT1, B3GNT5, B3GNT6, B3GNT9, B4GALNT4, BAHCC1, BARHL1, BARX1, BASP1, BCAN, BCAS4, BCL2A1, BCL2L12, BCL3, BEGAIN, BEST4, BHLHE40, BICRA, BID, BLK, BMP1, BOK, BPIFB1, BRI3, BRINP2, BRSK2, BSN, BTG2, C15orf62, C16orf90, C1QTNF6, C1QTNF8, C1orf159, C1orf167, C20orf204, C2CD4C, C3orf80, C5AR1, CA4, CA5A, CABP1, CACNA1A, CACNA1C, CACNA1G, CACNA1H, CACNA1I, CACNA1S, CACNA2D2, CACNA2D4, CACNB1, CACNG1, CACNG4, CACTIN, CALHM1, CALHM3, CALML3, CALY, CAMK2A, CAMK2B, CAND2, CAPN11, CAPN12, CARMIL2, CARMIL3, CARNS1, CASKIN1, CASKIN2, CASP4, CATSPERG, CBARP, CBX2, CCDC116, CCDC154, CCDC177, CCDC183, CCDC27, CCDC8, CCER2, CCKAR, CCL3, CCL3L1, CCNP, CCRL2, CD14, CD209, CD44, CD48, CD53, CD55, CD63, CD83, CDCP2, CDH15, CDH16, CDH24, CDHR1, CDHR2, CDK18, CDK5, CDKN1A, CDX1, CDX2, CEACAM8, CELF4, CELF5, CELSR3, CERCAM, CETP, CFAP74, CFL1, CHAD, CHAT, CHCHD6, CHD5, CHRD, CHRDL2, CHRM1, CHRNA2, CHRNG, CHST13, CHST3, CHST5, CHST8, CIAO3, CIB2, CILP, CILP2, CLCF1, CLCNKA, CLDN15, CLDN5, CLDN9, CLEC2B, CLEC4E, CLEC7A, CLIP2, CLPS, CMTM6, CNGB1, CNN1, CNNM1, CNTFR, COL16A1, COL20A1, COL27A1, COL2A1, COL5A1, COL6A1, COL6A2, COL7A1, COL8A2, COL9A3, COLEC11, COMP, COMTD1, CORO6, COTL1, COX19, COX6A1, COXFA4L3, CPA1, CPAMD8, CPLX2, CPXM1, CPZ, CRB2, CRB3, CRLF1, CRMP1, CRTC1, CRX, CRYBB1, CRYGN, CSDC2, CSF3R, CSPG4, CSPG5, CSRNP1, CTRL, CTSD, CTU1, CX3CR1, CXCL1, CXCL16, CXCL2, CXCL8, CXCR4, CYB5R2, CYGB, CYP11A1, CYP11B1, CYP26B1, CYP26C1, CYP2A6, CYP4F11, CYS1, CYSTM1, D2HGDH, DACT2, DAZAP2, DBH, DDIT3, DDX56, DENND6B, DGKQ, DIPK1C, DISP3, DKK3, DLGAP3, DLK1, DLK2, DLL3, DLL4, DMAP1, DMPK, DMRTA2, DNAAF8, DNAJB1, DNASE1, DNLZ, DNM1, DOCK6, DOK7, DPYSL4, DRAXIN, DRC11L, DRG2, DTX1, DUS3L, DUSP1, DUSP15, ECEL1, EDAR, EDN3, EEF1D, EFCC1, EFEMP2, EFHD2, EFNA4, EGR1, EGR3, EIF1, EIF4E1B, ELFN1, ELFN2, ELN, EMID1, EMILIN3, EMP3, EMX1, EN1, ENDOV, ENPP7, EPB42, EPHA8, EPHB2, EPHB3, EPHB6, EPHX3, EPX, ERCC2, ESPN, ESPNL, ETV4, EVC2, EXD3, EXOC3L1, EXOSC5, EXTL1, F12, FAAH, FAM163A, FAM163B, FAM171A2, FAM178B, FAM20C, FAM234A, FAM241B, FBLN2, FBN3, FBXL16, FBXL8, FCER1G, FCGR2A, FCGR3B, FCMR, FCN2, FCSK, FDXR, FEV, FGF23, FGFBP2, FGFR3, FGR, FIBCD1, FKBP10, FLNC, FLOT1, FLRT1, FLT4, FLYWCH1, FNDC11, FNDC4, FNDC5, FOS, FOSB, FOXE1, FOXI1, FOXI2, FOXL2, FOXN1, FPR1, FPR2, FRMD1, FSCN2, FTH1, FTL, FZD7, FZD9, G0S2, GABARAP, GABARAPL2, GADD45B, GALNT18, GAPDH, GARIN5B, GAS2L1, GAS6, GATA4, GBX2, GCGR, GDF10, GGT5, GHRHR, GIPR, GJC2, GK, GLA, GLI1, GLI2, GLIS1, GLUL, GNA13, GNB1, GNLY, GOLGA7B, GP1BA, GPA33, GPBAR1, GPR139, GPR146, GPR32, GPR78, GPRIN1, GPRIN2, GPSM1, GRHL3, GRID2IP, GRIK4, GRIK5, GRIN1, GRIN2C, GRIN2D, GRIN3B, GRK1, GRM4, GRTP1, GSG1L, GSPT2, GSTM4, GTF2IRD1, GUCY2D, H1-5, H2AC21, H3-3B, H3C12, H3C2, H3C3, H4C6, HAAO, HAPLN2, HAPLN4, HBA2, HBB, HCAR2, HCAR3, HCN2, HEXD, HGFAC, HHIPL1, HIF1A, HIGD2A, HLA-A, HLA-B, HLA-C, HLA-E, HMBS, HMCN2, HMOX1, HMX2, HNF4A, HOXB6, HOXC4, HOXD13, HOXD3, HPX, HRC, HS6ST1, HSD11B1L, HSF4, HSPG2, HTR3A, HTR6, HYAL1, HYAL2, ICAM1, ID1, IDUA, IER2, IFI30, IFI6, IFIT2, IFIT3, IFITM1, IFITM2, IFITM3, IFNGR2, IFNLR1, IFT43, IGDCC3, IGFALS, IGFN1, IGSF21, IGSF6, IGSF8, IGSF9B, IL17RE, IL1B, IL1RN, IL34, IL6, INHA, INPP5J, INSYN1, IRAK2, IRF7, IRX2, IRX4, IRX6, ISG15, ISLR, ISLR2, ITGA3, ITGAD, ITGAX, ITGB4, ITIH1, ITIH3, ITPR3, IVNS1ABP, JAG2, JMJD8, JUNB, JUND, KANK2, KANK4, KATNBL1, KCNA6, KCNB2, KCNC1, KCNC3, KCNH2, KCNH3, KCNH6, KCNIP1, KCNIP3, KCNJ11, KCNJ12, KCNJ18, KCNJ9, KCNK15, KCNK16, KCNK17, KCNK3, KCNN1, KCNQ2, KCNT1, KCP, KCTD19, KDM6B, KIF18B, KIF19, KIF1A, KIF26A, KIF7, KIRREL2, KIRREL3, KLF1, KLF10, KLF2, KLHL17, KLHL26, KLHL29, KLK9, KPLCE, KPNA7, KPTN, KRABD3, KRT72, KRT79, KRT83, KRT85, L1CAM, L3MBTL1, LAG3, LAMA5, LAMC3, LAPTM5, LARGE1, LAT, LCN10, LCN2, LCP1, LCP2, LDHA, LDHD, LGALS3, LGALS4, LGR6, LHFPL4, LILRB3, LINGO1, LIPG, LITAF, LMAN1L, LMOD1, LMTK3, LOC728743, LOXL2, LPCAT1, LPIN3, LRFN3, LRRC14B, LRRC15, LRRC4B, LRRC56, LSP1, LTK, LYN, LYNX1, LYPD4, LYZL1, M6PR, MAFA, MAFF, MAP1LC3B, MAP1LC3B2, MAP3K6, MAPK11, MAPK4, MAPK8IP2, MARCHF4, MARCKS, MAST1, MATCAP1, MATK, MATN4, MCAM, MDFI, MEGF6, MEGF8, MEIS3, MFSD2B, MGAT3, MGAT5B, MIGA2, MIOX, MISP3, MKRN3, MLXIPL, MMD2, MMP15, MMP17, MNDA, MON1A, MPL, MRC2, MROH2A, MRPL28, MRPL4, MRPL41, MRPS34, MSLN, MST1R, MT2A, MTMR11, MTUS2, MUC2, MXD1, MYBPC2, MYBPHL, MYEOV, MYH7, MYH7B, MYLK2, MYO7A, MYO7B, MYOM3, MYRF, N4BP3, NAALADL1, NAGS, NAMPT, NAPSA, NCAN, NCF2, NCKIPSD, NDOR1, NDRG4, NECAB3, NEFH, NEURL1, NEURL3, NEURL4, NFE2L2, NFIL3, NFKBIA, NGEF, NGFR, NIBAN3, NINJ1, NKAIN1, NKAIN4, NKX6-2, NLGN2, NOD1, NOS3, NOTCH3, NOTUM, NPAS1, NPC1L1, NPIPB12, NPTX2, NRBP2, NRXN2, NSG2, NSMAF, NT5C1A, NTMT1, NUDT14, NYAP1, OBSCN, OBSL1, OGDHL, OGFOD2, OGFOD3, ONECUT3, OPRL1, OR10V1, OR2F2, OR52M1, OR5C1, OR6N1, OSER1, OSGIN1, OSM, OTOF, OTOG, OTP, OTX1, OXLD1, P2RX6, P3H3, PABPN1L, PACC1, PACSIN1, PADI1, PADI6, PALD1, PALM, PALM3, PAQR6, PARD6A, PAX2, PAX5, PBX4, PCBP1, PCBP2, PCDHA12, PCDHB4, PCDHB7, PCDHB8, PCDHGA10, PCDHGA6, PCSK4, PCSK9, PDE2A, PDE6B, PDGFB, PDGFRB, PDK2, PDZD4, PELI1, PFKFB1, PGAP3, PGLYRP1, PGLYRP2, PGPEP1L, PHACTR1, PHLDB3, PHYHIP, PI3, PICALM, PICK1, PIDD1, PIF1, PIGO, PIK3AP1, PIM2, PIM3, PITPNM2, PKD1, PKMYT1, PKN3, PKP1, PLA2G2F, PLA2G4F, PLAAT3, PLAU, PLAUR, PLEK, PLEKHG4, PLEKHG5, PLEKHH3, PLEKHN1, PLK5, PLPP3, PLPP5, PLVAP, PLXNB3, PNMA8A, PNPLA7, PNRC1, POLD1, POLRMT, POMC, POTEC, POU4F3, PPFIA3, PPFIA4, PPIF, PPM1J, PPP1R15A, PPP5C, PRAG1, PRDM16, PRICKLE4, PRKAR1B, PRKCZ, PRMT2IP, PROB1, PROK2, PROKR1, PROZ, PRPF40B, PRR36, PRRT2, PRRT3, PRRX2, PRSS21, PRSS22, PRSS3, PRSS41, PRSS53, PRSS56, PRX, PSAPL1, PSD2, PTGDR2, PTGES2, PTGIR, PTGS2, PTH1R, PTPMT1, PTPN5, PTPRC, PTPRN, PYGM, PYROXD2, QPCTL, R3HDM4, RAB20, RAB26, RAB5C, RAB7A, RAC2, RAD54L, RADIL, RALGDS, RAPSN, RASGEF1A, RASGEF1C, RASIP1, RASL12, RBBP8NL, RBFOX3, RBP3, RBP4, RCOR2, REEP6, RELL2, REM1, RESF1, REXO4, RGMA, RGS2, RGS9BP, RHBDD3, RHBDL1, RHOA, RHPN1, RILPL2, RIMS3, RIMS4, RIN1, RIOX1, RNF112, RNF122, RNF13, RNF207, RNF224, ROBO3, ROBO4, ROM1, ROR2, RP1L1, RPL12, RPL5, RPS16, RPS17, RPS18, RPS4X, RPS6, RPTOR, RRP7A, RSAD2, RTN4R, RTN4RL2, RTP3, S100A11, S100A12, S100A6, S100A8, S100A9, S100P, S1PR2, SAC3D1, SACK1C, SACK1G, SAG, SALL2, SAMD11, SAMD14, SAMSN1, SARDH, SARS2, SAT1, SBK3, SBSN, SCARA5, SCARF2, SCART1, SCN2B, SCN4A, SCNN1D, SCRN2, SCRT1, SCRT2, SDCBP, SDR42E2, SEC14L4, SEC14L5, SELL, SEMA3F, SEMA3G, SEMA4G, SEMA5B, SEMA6A, SEPTIN1, SERHL2, SERINC4, SERPINA1, SERPINB1, SERPINE1, SEZ6L2, SFRP1, SFRP5, SFTPD, SGK1, SH2D5, SH3BGRL3, SHANK1, SHISA6, SHISA8, SHROOM1, SIGIRR, SIL1, SIRPG, SLA2, SLAMF7, SLC10A4, SLC13A2, SLC13A5, SLC16A11, SLC16A8, SLC17A9, SLC18A3, SLC1A7, SLC22A12, SLC22A14, SLC22A17, SLC23A1, SLC25A29, SLC25A41, SLC26A1, SLC26A6, SLC27A4, SLC28A1, SLC2A3, SLC30A2, SLC30A3, SLC34A1, SLC34A3, SLC39A4, SLC39A5, SLC3A2, SLC43A1, SLC49A3, SLC4A3, SLC5A2, SLC6A12, SLC6A18, SLC6A7, SLC6A9, SLC7A10, SLC7A6OS, SLC8A2, SLC9A3, SLIT1, SLPI, SLURP1, SMIM35, SMOC1, SMTN, SMYD1, SNCB, SNED1, SNORC, SNX10, SNX21, SNX32, SOCS3, SOD2, SOHLH1, SPACA3, SPACA6, SPEG, SPHK2, SPI1, SPIB, SPMIP1, SPMIP5, SPNS3, SPOCD1, SPSB4, SPTBN4, SPTBN5, SQSTM1, SRGN, SRMS, SS18L1, SSC5D, STAB1, STAC2, STAC3, STKLD1, STMN3, STRA6, SULT4A1, SUSD2, SYCE1, SYCE1L, SYNDIG1L, SYNGR1, SYT12, SYT3, SYT7, TAGAP, TAGLN2, TAL1, TANK, TAS1R1, TAS1R3, TBX10, TBX5, TBXA2R, TBXT, TCEA2, TCF7, TCHH, TCHP, TEDC2, TEF, TEKT4, TENM2, TENT5B, TERT, TEX264, TH, THAP3, THOP1, THTPA, TIE1, TIMP1, TINCR, TLCD3A, TLCD3B, TLE6, TMED1, TMEM114, TMEM120B, TMEM121, TMEM132E, TMEM140, TMEM143, TMEM151B, TMEM161A, TMEM171, TMEM201, TMEM242, TMEM253, TMEM255B, TMEM266, TMEM63C, TMEM74B, TMEM86B, TMOD4, TMPRSS6, TMPRSS9, TMSB10, TMSB4X, TNFAIP2, TNFAIP3, TNFAIP6, TNFRSF14, TNFRSF18, TNFRSF1B, TNFRSF4, TNFSF10, TNIP1, TNNI3, TNNT1, TNNT2, TNNT3, TNS2, TOE1, TOM1, TOP1MT, TPBG, TPI1, TPRN, TPSD1, TPSG1, TPT1, TREM1, TRH, TRIB1, TRIM17, TRIM50, TRIML1, TRMT1, TRMT61A, TRPM4, TRPM5, TRPV4, TSC22D3, TSPAN18, TSPOAP1, TTBK1, TTLL3, TTLL8, TUBAL3, TYROBP, UBALD2, UBE2B, UCMA, UGT1A1, UMODL1, UNC13A, UNC5A, UROC1, USH1C, USHBP1, UTP14A, VASP, VAX2, VEGFA, VIPR1, VIPR2, VSIG10L2, VSIG8, VSTM2L, VSX2, VWA5B2, WDR4, WDR81, WDR90, WFDC9, WFS1, WNK4, WNT11, WNT5B, WNT7B, WTAP, XKR7, YDJC, YIPF2, YPEL3, ZAP70, ZBTB16, ZBTB32, ZBTB47, ZDHHC22, ZDHHC8, ZFP36, ZFP36L1, ZFPM1, ZFR2, ZGLP1, ZNF135, ZNF205, ZNF239, ZNF267, ZNF385C, ZNF469, ZNF512B, ZNF536, ZNF653, ZNF747, ZNF777, ZNF784, ZNF786, ZNF843, ZNF853, ZP1, ZYX
Column: 12967_2025_6986_MOESM1_ESM.xlsx-Supplementary_Table_6-COPD-related_differentially_expressed_genes

Genes (1103): AAR2, ABCA2, ABCB6, ABCB9, ABCG4, ABCG8, ABHD16B, ABLIM2, ACE, ACHE, ACKR3, ACP7, ACTB, ACTG1, ACVRL1, ADAD2, ADAM11, ADAMTS13, ADAMTS14, ADAMTS15, ADAMTS2, ADAMTS7, ADAMTS8, ADAMTSL2, ADAMTSL5, ADCK2, ADCK5, ADCY5, ADGRA1, ADGRA2, ADGRB1, ADGRB2, ADGRD1, ADRA2B, ADRA2C, AEBP1, AFAP1L2, AGT, AGXT, AHRR, AIFM2, AIFM3, AJM1, ALDH1L1, ALG1, ALKBH4, ALPI, ALPP, ALS2CL, ALX4, AMH, AMIGO3, ANGPTL4, ANK1, ANKRD13B, ANKRD53, ANKRD9, ANKS3, ANO7, ANO8, ANO9, ANTXRL, ANXA8, AOC1, APC2, APCDD1, APCDD1L, APOA4, AQP1, AQP8, ARFGAP1, ARHGAP22, ARHGEF16, ARK2C, ARPC3, ARRDC5, ARVCF, ASGR1, ASGR2, ASIC3, ASIC4, ASPDH, ASPG, ASPNAT, ASPSCR1, ATAD3A, ATAD3B, ATP13A2, ATP1A3, ATP2A1, ATP4A, ATP6V0C, ATP8B3, AURKB, B2M, B3GAT1, B3GNT5, B3GNT6, B3GNT9, B4GALNT4, BAHCC1, BARHL1, BARX1, BCAN, BCAS4, BCL2L12, BEGAIN, BEST4, BICRA, BLK, BMP1, BOK, BPIFB1, BRI3, BRINP2, BRSK2, BSN, C15orf62, C16orf90, C1QTNF6, C1QTNF8, C1orf159, C1orf167, C20orf204, C2CD4C, C3orf80, CA4, CA5A, CABP1, CACNA1A, CACNA1C, CACNA1G, CACNA1H, CACNA1I, CACNA1S, CACNA2D2, CACNA2D4, CACNB1, CACNG1, CACNG4, CACTIN, CALHM1, CALHM3, CALML3, CALY, CAMK2A, CAMK2B, CAND2, CAPN11, CAPN12, CARMIL2, CARMIL3, CARNS1, CASKIN1, CASKIN2, CATSPERG, CBARP, CBX2, CCDC116, CCDC154, CCDC177, CCDC183, CCDC27, CCDC8, CCER2, CCKAR, CCL3, CCL3L1, CCNP, CCRL2, CD209, CD63, CD83, CDCP2, CDH15, CDH16, CDH24, CDHR1, CDHR2, CDK18, CDK5, CDX1, CDX2, CEACAM8, CELF4, CELF5, CELSR3, CERCAM, CETP, CFAP74, CHAD, CHAT, CHCHD6, CHD5, CHRD, CHRDL2, CHRM1, CHRNA2, CHRNG, CHST13, CHST3, CHST5, CHST8, CIAO3, CIB2, CILP, CILP2, CLCF1, CLCNKA, CLDN15, CLDN5, CLDN9, CLIP2, CLPS, CNGB1, CNN1, CNNM1, CNTFR, COL16A1, COL20A1, COL27A1, COL2A1, COL5A1, COL6A1, COL6A2, COL7A1, COL8A2, COL9A3, COLEC11, COMP, COMTD1, CORO6, COX19, COX6A1, COXFA4L3, CPA1, CPAMD8, CPLX2, CPXM1, CPZ, CRB2, CRB3, CRLF1, CRMP1, CRTC1, CRX, CRYBB1, CRYGN, CSDC2, CSPG4, CSPG5, CTRL, CTU1, CX3CR1, CXCL2, CXCL8, CYB5R2, CYGB, CYP11A1, CYP11B1, CYP26B1, CYP26C1, CYP2A6, CYP4F11, CYS1, D2HGDH, DACT2, DBH, DDIT3, DDX56, DENND6B, DGKQ, DIPK1C, DISP3, DKK3, DLGAP3, DLK1, DLK2, DLL3, DLL4, DMAP1, DMPK, DMRTA2, DNAAF8, DNAJB1, DNASE1, DNLZ, DNM1, DOCK6, DOK7, DPYSL4, DRAXIN, DRC11L, DRG2, DTX1, DUS3L, DUSP15, ECEL1, EDAR, EDN3, EEF1D, EFCC1, EFEMP2, EFNA4, EIF4E1B, ELFN1, ELFN2, ELN, EMID1, EMILIN3, EMP3, EMX1, EN1, ENDOV, ENPP7, EPB42, EPHA8, EPHB2, EPHB3, EPHB6, EPHX3, EPX, ERCC2, ESPN, ESPNL, ETV4, EVC2, EXD3, EXOC3L1, EXOSC5, EXTL1, F12, FAAH, FAM163A, FAM163B, FAM171A2, FAM178B, FAM20C, FAM234A, FAM241B, FBLN2, FBN3, FBXL16, FBXL8, FCER1G, FCMR, FCN2, FCSK, FDXR, FEV, FGF23, FGFBP2, FGFR3, FIBCD1, FKBP10, FLNC, FLOT1, FLRT1, FLT4, FLYWCH1, FNDC11, FNDC4, FNDC5, FOSB, FOXE1, FOXI1, FOXI2, FOXL2, FOXN1, FRMD1, FSCN2, FTH1, FTL, FZD7, FZD9, G0S2, GALNT18, GAPDH, GARIN5B, GAS2L1, GAS6, GATA4, GBX2, GCGR, GDF10, GGT5, GHRHR, GIPR, GJC2, GLA, GLI1, GLI2, GLIS1, GNLY, GOLGA7B, GP1BA, GPA33, GPBAR1, GPR139, GPR146, GPR32, GPR78, GPRIN1, GPRIN2, GPSM1, GRHL3, GRID2IP, GRIK4, GRIK5, GRIN1, GRIN2C, GRIN2D, GRIN3B, GRK1, GRM4, GRTP1, GSG1L, GSPT2, GSTM4, GTF2IRD1, GUCY2D, H1-5, H2AC21, H3C12, H3C2, H3C3, H4C6, HAAO, HAPLN2, HAPLN4, HBA2, HBB, HCN2, HEXD, HGFAC, HHIPL1, HIGD2A, HLA-A, HLA-B, HLA-E, HMBS, HMCN2, HMOX1, HMX2, HNF4A, HOXB6, HOXC4, HOXD13, HOXD3, HPX, HRC, HS6ST1, HSD11B1L, HSF4, HSPG2, HTR3A, HTR6, HYAL1, HYAL2, ID1, IDUA, IER2, IFI30, IFI6, IFIT2, IFIT3, IFITM1, IFITM2, IFITM3, IFNGR2, IFNLR1, IFT43, IGDCC3, IGFALS, IGFN1, IGSF21, IGSF8, IGSF9B, IL17RE, IL1RN, IL34, IL6, INHA, INPP5J, INSYN1, IRF7, IRX2, IRX4, IRX6, ISG15, ISLR, ISLR2, ITGA3, ITGAD, ITGB4, ITIH1, ITIH3, ITPR3, JAG2, JMJD8, JUNB, JUND, KANK2, KANK4, KCNA6, KCNB2, KCNC1, KCNC3, KCNH2, KCNH3, KCNH6, KCNIP1, KCNIP3, KCNJ11, KCNJ12, KCNJ18, KCNJ9, KCNK15, KCNK16, KCNK17, KCNK3, KCNN1, KCNQ2, KCNT1, KCP, KCTD19, KIF18B, KIF19, KIF1A, KIF26A, KIF7, KIRREL2, KIRREL3, KLF1, KLHL17, KLHL26, KLHL29, KLK9, KPLCE, KPNA7, KPTN, KRABD3, KRT72, KRT79, KRT83, KRT85, L1CAM, L3MBTL1, LAG3, LAMA5, LAMC3, LARGE1, LAT, LCN10, LCN2, LDHD, LGALS3, LGALS4, LGR6, LHFPL4, LILRB3, LINGO1, LIPG, LMAN1L, LMOD1, LMTK3, LOC728743, LOXL2, LPCAT1, LPIN3, LRFN3, LRRC14B, LRRC15, LRRC4B, LRRC56, LTK, LYNX1, LYPD4, LYZL1, M6PR, MAFA, MAP1LC3B, MAP1LC3B2, MAP3K6, MAPK11, MAPK4, MAPK8IP2, MARCHF4, MAST1, MATCAP1, MATK, MATN4, MCAM, MDFI, MEGF6, MEGF8, MEIS3, MFSD2B, MGAT3, MGAT5B, MIGA2, MIOX, MISP3, MKRN3, MLXIPL, MMD2, MMP15, MMP17, MON1A, MPL, MRC2, MROH2A, MRPL28, MRPL4, MRPL41, MRPS34, MSLN, MST1R, MT2A, MTMR11, MTUS2, MUC2, MYBPC2, MYBPHL, MYEOV, MYH7, MYH7B, MYLK2, MYO7A, MYO7B, MYOM3, MYRF, N4BP3, NAALADL1, NAGS, NAPSA, NCAN, NCKIPSD, NDOR1, NDRG4, NECAB3, NEFH, NEURL1, NEURL3, NEURL4, NFIL3, NGEF, NGFR, NIBAN3, NKAIN1, NKAIN4, NKX6-2, NLGN2, NOD1, NOS3, NOTCH3, NOTUM, NPAS1, NPC1L1, NPIPB12, NPTX2, NRBP2, NRXN2, NSG2, NT5C1A, NTMT1, NUDT14, NYAP1, OBSCN, OBSL1, OGDHL, OGFOD2, OGFOD3, ONECUT3, OPRL1, OR10V1, OR2F2, OR52M1, OR5C1, OR6N1, OSER1, OSGIN1, OTOF, OTOG, OTP, OTX1, OXLD1, P2RX6, P3H3, PABPN1L, PACC1, PACSIN1, PADI1, PADI6, PALD1, PALM, PALM3, PAQR6, PARD6A, PAX2, PAX5, PBX4, PCDHA12, PCDHB4, PCDHB7, PCDHB8, PCDHGA10, PCDHGA6, PCSK4, PCSK9, PDE2A, PDE6B, PDGFB, PDGFRB, PDK2, PDZD4, PFKFB1, PGAP3, PGLYRP1, PGLYRP2, PGPEP1L, PHLDB3, PHYHIP, PI3, PICK1, PIDD1, PIF1, PIGO, PIM2, PITPNM2, PKD1, PKMYT1, PKN3, PKP1, PLA2G2F, PLA2G4F, PLAAT3, PLEKHG4, PLEKHG5, PLEKHH3, PLEKHN1, PLK5, PLPP3, PLPP5, PLVAP, PLXNB3, PNMA8A, PNPLA7, PNRC1, POLD1, POLRMT, POMC, POTEC, POU4F3, PPFIA3, PPFIA4, PPM1J, PPP1R15A, PPP5C, PRAG1, PRDM16, PRICKLE4, PRKAR1B, PRKCZ, PROB1, PROKR1, PROZ, PRPF40B, PRR36, PRRT2, PRRT3, PRRX2, PRSS21, PRSS22, PRSS3, PRSS41, PRSS53, PRSS56, PRX, PSAPL1, PSD2, PTGDR2, PTGES2, PTGIR, PTH1R, PTPMT1, PTPN5, PTPRN, PYGM, PYROXD2, QPCTL, RAB20, RAB26, RAD54L, RADIL, RAPSN, RASGEF1A, RASGEF1C, RASIP1, RASL12, RBBP8NL, RBFOX3, RBP3, RBP4, RCOR2, REEP6, RELL2, REM1, REXO4, RGMA, RGS9BP, RHBDD3, RHBDL1, RHPN1, RIMS3, RIMS4, RIN1, RIOX1, RNF112, RNF122, RNF207, RNF224, ROBO3, ROBO4, ROM1, ROR2, RP1L1, RPS17, RPS18, RPTOR, RRP7A, RSAD2, RTN4R, RTN4RL2, RTP3, S100A11, S100A8, S100A9, S100P, S1PR2, SAC3D1, SACK1C, SACK1G, SAG, SALL2, SAMD11, SAMD14, SAMSN1, SARDH, SARS2, SAT1, SBK3, SBSN, SCARA5, SCARF2, SCART1, SCN2B, SCN4A, SCNN1D, SCRN2, SCRT1, SCRT2, SDR42E2, SEC14L4, SEC14L5, SEMA3F, SEMA3G, SEMA4G, SEMA5B, SEMA6A, SEPTIN1, SERHL2, SERINC4, SERPINA1, SERPINE1, SEZ6L2, SFRP1, SFRP5, SFTPD, SH2D5, SHANK1, SHISA6, SHISA8, SHROOM1, SIGIRR, SIL1, SIRPG, SLA2, SLC10A4, SLC13A2, SLC13A5, SLC16A11, SLC16A8, SLC17A9, SLC18A3, SLC1A7, SLC22A12, SLC22A14, SLC22A17, SLC23A1, SLC25A29, SLC25A41, SLC26A1, SLC26A6, SLC27A4, SLC28A1, SLC30A2, SLC30A3, SLC34A1, SLC34A3, SLC39A4, SLC39A5, SLC43A1, SLC49A3, SLC4A3, SLC5A2, SLC6A12, SLC6A18, SLC6A7, SLC6A9, SLC7A10, SLC7A6OS, SLC8A2, SLC9A3, SLIT1, SLPI, SLURP1, SMIM35, SMOC1, SMTN, SMYD1, SNCB, SNED1, SNORC, SNX10, SNX21, SNX32, SOHLH1, SPACA3, SPACA6, SPEG, SPHK2, SPIB, SPMIP1, SPMIP5, SPNS3, SPOCD1, SPSB4, SPTBN4, SPTBN5, SRMS, SS18L1, SSC5D, STAB1, STAC2, STAC3, STKLD1, STMN3, STRA6, SULT4A1, SUSD2, SYCE1, SYCE1L, SYNDIG1L, SYNGR1, SYT12, SYT3, SYT7, TAL1, TAS1R1, TAS1R3, TBX10, TBX5, TBXA2R, TBXT, TCEA2, TCF7, TCHH, TCHP, TEDC2, TEF, TEKT4, TENM2, TENT5B, TERT, TEX264, TH, THAP3, THOP1, THTPA, TIE1, TINCR, TLCD3A, TLCD3B, TLE6, TMED1, TMEM114, TMEM120B, TMEM121, TMEM132E, TMEM143, TMEM151B, TMEM161A, TMEM171, TMEM201, TMEM242, TMEM253, TMEM255B, TMEM266, TMEM63C, TMEM74B, TMEM86B, TMOD4, TMPRSS6, TMPRSS9, TMSB10, TMSB4X, TNFAIP6, TNFRSF14, TNFRSF18, TNFRSF4, TNFSF10, TNNI3, TNNT1, TNNT2, TNNT3, TNS2, TOE1, TOP1MT, TPBG, TPRN, TPSD1, TPSG1, TRH, TRIM17, TRIM50, TRIML1, TRMT1, TRMT61A, TRPM4, TRPM5, TRPV4, TSPAN18, TSPOAP1, TTBK1, TTLL3, TTLL8, TUBAL3, TYROBP, UCMA, UGT1A1, UMODL1, UNC13A, UNC5A, UROC1, USH1C, USHBP1, UTP14A, VAX2, VIPR1, VIPR2, VSIG10L2, VSIG8, VSTM2L, VSX2, VWA5B2, WDR4, WDR81, WDR90, WFDC9, WFS1, WNK4, WNT11, WNT5B, WNT7B, XKR7, YDJC, YIPF2, ZAP70, ZBTB16, ZBTB32, ZBTB47, ZDHHC22, ZDHHC8, ZFP36, ZFPM1, ZFR2, ZGLP1, ZNF135, ZNF205, ZNF239, ZNF385C, ZNF469, ZNF512B, ZNF536, ZNF653, ZNF747, ZNF777, ZNF784, ZNF786, ZNF843, ZNF853, ZP1
Column: 12967_2025_6986_MOESM1_ESM.xlsx-Supplementary_Table_12-COPD-related_hub_genes_CHGs

Paper: PMC12382185 (part 1 of 2)
